Paper: PMC9052619
Gene lists read by software from the paper's tables and supplementary files (Rummagene). Names were converted to human gene symbols, whatever the organism studied; row order is not kept.

Column: 12967_2022_Article_3379.nxml--Gene_refGene
Caption: or homogenous genotype is related to metabolic syndrome. Among the genes searched, we found 18**6**  Triglyceride level related SNPsAPOL2CRYBB3GGTLC2;MIR650LOC100507657;MN1MYO18BSGSM1TANGO2
Genes (12): EMID1, MYO18B, HPS4, RORA, LHFPL7, APOL3, GGTLC2, SCARF2, PVALB, APOL2, CACNG2, APOL4

Column: 12967_2022_Article_3379.nxml--refGene
Caption: or homogenous genotype is related to metabolic syndrome. Among the genes searched, we found 18**6**  Triglyceride level related SNPsAPOL2CRYBB3GGTLC2;MIR650LOC100507657;MN1MYO18BSGSM1TANGO2
Genes (5): CRYBB3, SGSM1, TANGO2, APOL2, MYO18B
